Paper: PMC11784517
Source: Rummagene, which extracts columns of genes from supplementary tables. Genes are given as human symbols even where the study used another organism, and not in the table's order.

Column: mmc1.pdf-2-Downregulated_genes; mmc2.pdf-11-Downregulated_genes
Genes (41): WNT2B PTCHD1 MT1F LSAMP PMEL LRRN1 SEMA3E FSTL5 UNC80 ADGRG2 PIK3IP1 CNR1 DLK1 ACSM3 TDRD6 UNC5A KLF5 IRS2 SLC22A3 NDRG1 GFRA1 PCARE CCBE1 PKD1L2 ITGA9 GPR35 SLITRK5 STAC PLSCR5 AMPH KCNJ10 PELI2 PDK4 ITGB8 NKAIN2 GRM8 NEGR1 SCN11A POLN C11orf21 CNTN5

Column: mmc1.pdf-3-Unnamed_0; mmc1.pdf-3-Unnamed_1; mmc2.pdf-12-Unnamed_0; mmc2.pdf-12-Unnamed_1
Genes (41): PTGS2 NT5E KCNA5 C11orf21 ASB11 CFAP61 GPR22 RGS8 PDE1A TCIM CACNA1S KRT7 ACTN3 CTXND1 ACTG2 ANKRD2 DLK1 XIRP2 KLHL38 TTR DSCAML1 RASSF10 SLC16A14 ENG SOX15 LMOD3 DMGDH BMP10 ATP1B4 PSKH2 SLITRK6 CYSLTR1 SCT OR51E1 NRAP SLC6A20 NPIPB2 KLRD1 PPP1R3A HHATL KCNA7

Column: mmc1.pdf-4-Unnamed_0; mmc1.pdf-4-Unnamed_1; mmc2.pdf-13-Unnamed_0; mmc2.pdf-13-Unnamed_1
Genes (41): NEGR1 ISM1 TMEM132C HOXD9 RGCC ROBO2 NDP TOX3 PALM3 ECEL1 DIRAS2 DCN LYPD1 OTULINL CD74 GLDC HOXD8 KCNG1 SP5 MYO10 TAGLN3 RP1 LHX4 UNC5D SLC25A48 PDYN CMTM5 PALMD WNT2 RPRM PLPPR4 AJAP1 LURAP1L ADAMTSL2 GRIN2B NKD1 RSPO2 MEGF10 CES1 CA8 NRXN3

Column: mmc1.pdf-5-Unnamed_0; mmc1.pdf-5-Unnamed_1; mmc2.pdf-14-Unnamed_0; mmc2.pdf-14-Unnamed_1
Genes (37): GPR22 PDK4 C11orf21 SYNPR SEMA5B HOPX FGF1 C5orf46 PKD1L2 ANKRD2 KRT7 CFAP61 CTXND1 XIRP2 VIPR2 BMP10 DSCAML1 ACTG2 KLHL38 TCP11L2 TCIM SLC6A5 NT5E SOX15 NRAP SLITRK6 IL31RA KCNA7 ATP1B4 KLHDC7B KCNA5 SLC5A7 DLK1 ANKRD34C KRT80 ASB11 LMOD3

Column: mmc1.pdf-6-Unnamed_0; mmc1.pdf-6-Unnamed_1; mmc2.pdf-15-Unnamed_0; mmc2.pdf-15-Unnamed_1
Genes (40): HOXD8 LURAP1L CLEC1B UNC5D PLPPR4 SPTA1 PALM3 PDYN NEFH MEGF10 DIRAS2 ISM1 LHX4 ADAMTSL2 CA8 TLR3 TMEM100 TAGLN3 CMTM5 DPF1 GLDC TMEM132C DRD2 CD74 SP5 NKD1 WNT2 KCNG1 SLCO4A1 SLC35D3 NRXN3 OTULINL RSPO2 ENPP2 CES1 DCN ECEL1 USP18 GRIN2B GJA5
